Source: Rummagene, which extracts columns of genes from supplementary tables. Genes are given as human symbols even where the study used another organism, and not in the table's order.

Genes (64): TMEM222 CCND1 COL11A2 ALB HDC H2AJ ZNF703 IL1RAPL1 TCN1 SALL1 CPB1 UGT2B4 TIRAP MKX ART4 CGN SERINC3 SLC46A1 CRISPLD1 MSMB LOC124906892 SLC4A4 LRRN2 PPP1R1B C2orf15 SLITRK6 MT1F EYA2 LETM2 GDNF PDZRN4 C2CD4A HIRIP3 CYTL1 NEBL AFG3L2 FAP FITM2 TBXA2R GLDN CLSTN2 SERPINI1 PTPRQ NLK TMPRSS4 SLCO1A2 ST7L ANK1 FGB CPS1 SLC26A7 AQP4 ANKRD18B ACAN CCDC181 TTPAL KRT81 PXDNL BEX1 CORO6 NSD3 KRT86 MPP2 EPHA4
Column: 41598_2025_25528_MOESM1_ESM.docx-4-ENSEMBL

Genes (63): TMEM222 CPS1 MKX TMPRSS4 KRT86 COL11A2 LRRN2 CCND1 CCDC181 TCN1 KRT81 CLSTN2 NSD3 ACAN LETM2 PXDNL MT1F C2CD4A SERINC3 GDNF IL1RAPL1 ST7L SLITRK6 BEX1 PDZRN4 FAP NEBL SLC46A1 FGB ANK1 FITM2 TIRAP SLCO1A2 UGT2B4 TTPAL HIRIP3 C2orf15 CRISPLD1 CYTL1 SLC4A4 H2AJ EYA2 SALL1 ALB AQP4 SLC26A7 AFG3L2 CGN HDC SERPINI1 TBXA2R ART4 EPHA4 MSMB PTPRQ PPP1R1B MPP2 GLDN CPB1 ZNF703 CORO6 NLK ANKRD18B
Column: 41598_2025_25528_MOESM1_ESM.docx-4-SYMBOL

Genes (128): AGR3 PIERCE1 EVL ADAMTS15 LRP2 GUSB MEIG1 SCGB1D2 SLC30A8 CA12 ACSM1 CPB1 RHEX GATA3 TFF1 WFDC2 ART3 RERG STC2 NR2E3 CDKN2A DUSP4 KCNJ3 GRIA2 ODAD3 AGTR1 NKX1-2 CCDC74A PTPRS RGS22 DSC2 PTX3 DYNLRB2 ACAN CLDN8 MIA AQP4 ADCY5 PGR EN1 DACH1 SRD5A1 GFRA1 DNER CLSTN2 DEGS2 SRARP SLC15A1 CRIP1 B3GAT1 LY6D RARRES1 ENPP3 CHI3L1 AADAT SCGB2A1 BMPR1B ACE2 LBP TPRG1 TBC1D9 SLC39A6 DCDC1 KLK6 SHC4 SLC6A17 GRPR NDRG1 GFRA3 ERBB4 TRERF1 CCNE1 COL11A2 IL20 SLC7A2 GGT1 PRRT2 AMY1A ESR1 CTSV CCDC170 LGALS9B RIIAD1 TRH PDZK1 MYOM2 ALOX15B POTEJ PTPRT NAT1 FAM171A1 CAPN8 KRT6B LYPD6B AKR1D1 DNAJC12 TRPM8 SCGB2A2 HORMAD1 S100A8 LOC107983987 THSD4 GREB1 DNAI7 FOXC1 PHGR1 AKR1B15 MUC19 TFF3 B3GNT7 HPGD ERICH3 ABCC2 NXNL2 SERPINA6 KRT16 CLRN1 BPIFB1 CEACAM5 SERPINA5 CLIC6 CHI3L2 UNC5C COL9A3 ACTL8 RLN2 RASD2 SERHL2
Column: 41598_2025_25528_MOESM1_ESM.docx-5-ENSEMBL; 41598_2025_25528_MOESM1_ESM.docx-5-SYMBOL

Genes (70): SEZ6L FAT3 MMP14 ANKRD18B TIMP2 AQP4 RLN2 COL10A1 HOXB8 ADAMTS7 XG PLEKHB1 HLA-DRB5 SNORC CCN2 UGT2B4 OLFML3 MSMB TMPRSS4 KRT81 NEGR1 ENOX1 ADAMTS6 ADAMTS16 MXRA8 AEBP1 SLCO1A2 PTPRD CA5B LRRC17 DCLK1 DLX5 CEL TANC2 PDE3A APCDD1L OPCML PCDH7 KANK4 PRKACB SUGCT S100P FAP CALHM5 ZC2HC1A GJA5 SGIP1 EYA4 KIF26A C2CD4A ACAN PPFIA2 MAB21L4 HAS2 HOXB7 ZEB1 LACC1 FILIP1L AFG3L2 VCAN SPOCK1 TMEM92 ITGA11 ADAMTS14 NUAK1 MPP2 COL5A2 HDC FN1 SALL1
Column: 41598_2025_25528_MOESM1_ESM.docx-6-ENSEMBL; 41598_2025_25528_MOESM1_ESM.docx-6-SYMBOL

Genes (195): EML1 CDCA5 GBP6 B4GALNT3 RUBCN OR2AT4 CDC20B ALDH1A3 KCTD16 SLITRK1 CRISPLD2 SC5D TRAM1 BMPER ZNF501 CASP6 FLT3 KCNH1 TIMP2 CCNP SYT5 CHST5 KIF19 NOS3 SLCO1A2 GTSF1 SCGB2A1 FCRLB MCM4 SPANXB1 LHFPL1 SLC28A2 TMEM215 KISS1R FITM2 TNFRSF11A PRKN FCER1A ILDR2 PPAT MEDAG ANKFN1 CDH6 CGA ADPRHL1 GRIN2C LRRN2 DGKI SYNPO2L PLPBP ADCYAP1R1 SLC25A33 KCNMB4 OR6C75 CDH19 PTCHD4 MYLK3 PCDHGA6 SOD3 CD34 OR8A1 CX3CL1 C11orf96 AKR1C2 CDCA3 MYOM2 SAMD13 VASH2 GGT1 PRKACB NDN ALOX15B SMOC2 CYP19A1 COL6A1 ANPEP ADH1C ZNF423 SERHL2 BEX1 GDNF B3GNT7 TMEM123 NRG4 SULT1C2 FAM110D CCL23 AOC1 FES ACTG2 TENM3 LHFPL6 RRAGA ZNF843 EFCAB7 STK26 ABCC2 GAS7 JAKMIP2 DMGDH RCAN2 SDR42E2 CPS1 CYP2C19 TGM4 LRRC36 PCDHB5 SPINT2 UGT2B7 SLC26A3 CASR LRRTM4 INPP1 CENPF BLTP2 TENT5A ACSM1 SPAG5 SHE CTNNA2 CRY2 ARHGAP6 GCNT3 SH3D19 WBP11 VSTM4 RYR2 HSPA12B PRMT9 LRRC2 SINHCAF CCDC169 FBLN1 LDLRAD2 DCLK1 TP53INP2 SRRM4 PXDNL ADAM12 TOGARAM2 DLK1 PRR27 SYDE1 EML6 CORO6 OR52A1 ACADL LBP RAD51AP1 SLITRK6 TRAPPC3L CILP SLC30A10 GFPT2 FAM149A GUSB PLAC9 OLFML3 TMPRSS11B SOX7 SGO2 FAM3D TWIST2 MSX1 EMX2 MGAT4C ANKRD65 RADX AKR1B15 CYP4F8 MXRA8 CCDC77 KIF15 MYL9 OR10H5 IL27RA HOXB8 SULT1E1 OPCML KLHL31 PPP1R3C NCAPD2 PNLIP KYAT1 ABTB3 USP24 HTRA1 FAM20C GNAL AADAT GRAMD2A ACSM2A FGF5 HPGD DPYSL3
Column: 41598_2025_25528_MOESM1_ESM.docx-7-ENSEMBL; 41598_2025_25528_MOESM1_ESM.docx-7-SYMBOL

Genes (31): FITM2 PRKACB ADCYAP1 UGT2B4 CGA GDNF CAMTA1 LRATD1 ZFR2 SAMD13 KCNK3 SLC7A11 TRIM55 ZNF85 ITPRID2 TMEM132B PPP1R1B KLK10 PLEKHB1 SYT5 TPH1 GRB14 POTEC HDC SLC27A6 PI15 SERPINB5 BPIFB1 RPL19 CCN3 UCP3
Column: 41598_2025_25528_MOESM1_ESM.docx-9-ENSEMBL; 41598_2025_25528_MOESM1_ESM.docx-9-SYMBOL

Genes (81): FITM2 IFI27 MACROD2 SLC4A4 ZNF85 ALB HPGD CEL LRATD1 WDR17 KYNU PDZRN4 ACE2 MYOCD MAB21L4 KLHDC7B SH3BGRL2 ABCC2 PTGFR AKR1B15 ALOX15B AADAT FER1L5 GGT1 LYPD5 SLC27A2 SAMD13 FKBP5 CPS1 MYOM2 DDHD2 WNK3 CYTL1 FGF9 RASA1 EDARADD FASN RMND1 AKR1C2 GLDN UGT2B4 PCSK1 SERINC3 SLC17A9 CLDN8 TACO1 SERPINI1 INSL6 ERCC1 SLITRK6 PRKACB TCEAL4 RPN2 CYP4F8 LOC730098 CHGA GDNF SLC7A11 FZD8 PLP1 TP53INP2 CDH19 CALML5 CCN3 CRISPLD1 UGT2B11 TTPAL NELFCD PROK2 AKR1D1 PAK3 PPP1R3C TRPC1 SLC12A2 DDX5 ART4 ANPEP PTPRS GBP6 HM13 LBP
Column: 41598_2025_25528_MOESM1_ESM.docx-10-ENSEMBL; 41598_2025_25528_MOESM1_ESM.docx-10-SYMBOL

Genes (33): PIM3 CRELD2 FTH1 ACADSB SERPINI1 CHGA LGR5 SCGB2A1 MAPK8IP2 GPD2 ORM1 AARD SPANXB1 TRPA1 SALL1 NCAPH2 VSTM2A TDRD15 SELENOO AQP4 RABL2B LOC730098 CRISPLD1 GBP6 HABP2 TRABD KCNC2 LMF2 ITPKA PLXNB2 LIPE PPP6R2 FHDC1
Column: 41598_2025_25528_MOESM1_ESM.docx-11-ENSEMBL; 41598_2025_25528_MOESM1_ESM.docx-11-SYMBOL

Genes (61): NR4A1 VSTM2A ECI1 CHGA NAV3 LBX2 TMEM132B ETS2 GPR26 GTSF1 RAD51AP2 RSPO3 UGT2B4 WIF1 NME1 UGT2B11 CNTNAP2 ACKR1 LSS SLC5A8 PTGS2 UCHL1 ATP6V0B FDCSP ADGRL3 CCN3 CACNA1H STAC2 KLF2 CFAP92 CDH19 CYB561 ATL2 GDNF RPL17 PAK3 LRATD1 PPP1R1C ZNF85 RLN1 CH25H KRT5 CELF4 LGR5 CRISPLD1 SLCO1A2 SLC27A6 ADCYAP1 PRKACB SAMD5 SERPINA6 RCAN1 OPRPN BCL11A KLK10 ANK1 VTCN1 OLFM4 ITPRID2 SERPINB5 DSG1
Column: 41598_2025_25528_MOESM1_ESM.docx-12-ENSEMBL; 41598_2025_25528_MOESM1_ESM.docx-12-SYMBOL

Genes (110): SC5D LURAP1 ASTN1 LHX6 SMARCD3 FZD8 MPPED2 LGALS2 TMTC2 SERINC3 SAA2 CUTC CYP2A7 RLIG1 DAPL1 PIGF CCDC33 GDAP1 RIBC2 CNNM2 TTPAL SCD5 AKR1C2 ZNF85 CEP55 KCNK3 PSG4 ZNF683 UNC13A GDNF MEOX1 ADAMTS3 LRP4 CSAG3 RLN1 GNAL SAMD13 C9orf72 ABCC2 MYPN CORO6 TRAT1 TP53AIP1 LHX4 OSER1 PLEKHB1 COL17A1 ADGRL3 DFFB OR2A12 TRIM17 BLTP3A FBN2 FITM2 TDRD15 AQP4 TP53INP2 TPST1 KLHL14 UNC5D FCRL1 MYBPC1 ZFP90 GBP6 NEFH SUV39H1 GPR26 TAT SCG3 PLCL1 DES CCDC138 SALL1 SRRM3 UGT2B4 KCNC2 HPSE2 LOC730098 EDN3 ANK1 RWDD3 CSAG2 FAM76A LIPE LY9 NEURL1 CLDN8 SLC7A6OS CHRNB2 APPL2 SCG2 ZNF501 SCN4B CYTL1 WWC3 CRISPLD1 SLC27A6 LRATD1 NRIP3 PRDM8 GPM6A TMEM132B LRRN3 KRT86 MAL PRF1 CHGB FER1L5 UNC80 CRISP3
Column: 41598_2025_25528_MOESM1_ESM.docx-13-SYMBOL

Genes (21): NRG4 SLC9B1 ITGB3 PNMT ZUP1 SLC9B2 FLG KRT1 ERBB2 LOC102724200 TTPAL NEFH AGBL2 FJX1 CORO6 ACAN MMP9 COL11A2 GLP1R TLL1 AQP4
Column: 41598_2025_25528_MOESM1_ESM.docx-14-ENSEMBL; 41598_2025_25528_MOESM1_ESM.docx-14-SYMBOL

Genes (5): PPP1R1B FITM2 GDNF UGT2B4 HDC
Column: 41598_2025_25528_MOESM1_ESM.docx-15-ENSEMBL; 41598_2025_25528_MOESM1_ESM.docx-15-SYMBOL

Genes (10): PPP1R1B KLK10 SYT5 UGT2B4 CGA FITM2 GDNF SERPINB5 TPH1 BPIFB1
Column: 41598_2025_25528_MOESM1_ESM.docx-16-ENSEMBL; 41598_2025_25528_MOESM1_ESM.docx-16-SYMBOL

Genes (6): GDNF SAMD13 CGA SYT5 FITM2 PRKACB
Column: 41598_2025_25528_MOESM1_ESM.docx-18-ENSEMBL; 41598_2025_25528_MOESM1_ESM.docx-18-SYMBOL

Genes (15): FITM2 SLC4A4 UGT2B4 CYTL1 SERPINI1 PDZRN4 SERINC3 CPS1 TTPAL GDNF CRISPLD1 ALB ART4 SLITRK6 GLDN
Column: 41598_2025_25528_MOESM1_ESM.docx-19-ENSEMBL; 41598_2025_25528_MOESM1_ESM.docx-19-SYMBOL

Genes (46): UGT2B11 TTPAL KYNU PPP1R3C PDZRN4 GLDN SERPINI1 CYP4F8 FKBP5 ANPEP RPN2 FITM2 GGT1 LBP AKR1B15 TCEAL4 WNK3 UGT2B4 RASA1 ACE2 TP53INP2 PROK2 PCSK1 CPS1 AADAT HPGD MYOM2 FZD8 CLDN8 SLC4A4 DDX5 AKR1C2 ALOX15B CALML5 ALB SERINC3 NELFCD ABCC2 PLP1 SLC12A2 MYOCD AKR1D1 PTPRS GDNF ART4 LOC730098
Column: 41598_2025_25528_MOESM1_ESM.docx-20-ENSEMBL; 41598_2025_25528_MOESM1_ESM.docx-20-SYMBOL

Genes (21): AKR1B15 CPS1 ANPEP FITM2 GDNF MYOM2 ABCC2 GBP6 SAMD13 CDH19 LBP TP53INP2 HPGD ALOX15B AADAT PPP1R3C CYP4F8 SLITRK6 GGT1 AKR1C2 PRKACB
Column: 41598_2025_25528_MOESM1_ESM.docx-21-ENSEMBL; 41598_2025_25528_MOESM1_ESM.docx-21-SYMBOL

Genes (33): ANK1 TTPAL SERINC3 LIPE FZD8 KCNC2 MPPED2 TP53INP2 FITM2 TMTC2 CEP55 GNAL ADGRL3 UGT2B4 ABCC2 AKR1C2 SUV39H1 CORO6 FBN2 NEURL1 GDNF CYP2A7 TAT AQP4 MEOX1 SRRM3 OSER1 GPM6A WWC3 LOC730098 CLDN8 SC5D ZNF683
Column: 41598_2025_25528_MOESM1_ESM.docx-28-SYMBOL

Paper: PMC12644693
